Paper: PMC9587245
Source: Rummagene, which extracts columns of genes from supplementary tables. Genes are given as human symbols even where the study used another organism, and not in the table's order.

Column: 41598_2022_Article_22714.nxml--Sample
Caption: The yield and SBET are presented in Table **2**  Yield and SBET of different biocharsBCC1C2C3C4C5C6C7C8C9C10C11C12C13C14C15C16
Genes (10): C6, C4A, C9, C2, C5, C3, C12orf57, PLAC8, C7, SUPT20H
